Gene lists read by software from the paper's tables and supplementary files (Rummagene). Names were converted to human gene symbols, whatever the organism studied; row order is not kept.

Genes (8): MMP14, MMP15, MMP16, MMP2, MMP9, TIMP1, TIMP3, TIMP4
Column: 13287_2016_377_MOESM1_ESM.docx-0-GENE

Paper: PMC4986362
